Paper: PMC6323685
Gene lists read by software from the paper's tables and supplementary files (Rummagene). Names were converted to human gene symbols, whatever the organism studied; row order is not kept.

Column: 12866_2018_1371_MOESM2_ESM.xlsx-CXCL5_interactGeneCard_GPS-Prot-Table_S2-CXCL5_protein-protein_interactions_analysed_by_GeneCard-GPSProt_interaction
Caption: CCL8 detected in C3H/HeJ had been already detected by our group in other conditions [**2**]  Table S1. Protein interaction network analysed by String database. (XLSX 35 kb)
Genes (11): ACKR1, CCL17, CCL2, CCL5, CCL7, CXCL1, CXCL5, CXCL8, CXCR1, CXCR2, MMP9

Column: 12866_2018_1371_MOESM2_ESM.xlsx-CXCL5_interactGeneCard_GPS-Prot-Unnamed_1
Caption: CCL8 detected in C3H/HeJ had been already detected by our group in other conditions [**2**]  Table S1. Protein interaction network analysed by String database. (XLSX 35 kb)
Genes (12): ACKR1, CCL17, CCL2, CCL5, CCL7, CCL8, CXCL1, CXCL5, CXCL8, CXCR1, CXCR2, MMP9

Column: 12866_2018_1371_MOESM2_ESM.xlsx-CCL8_interactGeneCard_GPS_prot-Table_S2-CCL8_protein-protein_interactions_analysed_by_GeneCard-GPSProt_interaction
Caption: CCL8 detected in C3H/HeJ had been already detected by our group in other conditions [**2**]  Table S1. Protein interaction network analysed by String database. (XLSX 35 kb)
Genes (13): ACKR1, ACKR2, ACKR4, CCL8, CCR1, CCR2, CCR3, CCR4, CCR5, CXCL10, CXCR4, MMP3, VCAN

Column: 12866_2018_1371_MOESM2_ESM.xlsx-CCL8_interactGeneCard_GPS_prot-Unnamed_1
Caption: CCL8 detected in C3H/HeJ had been already detected by our group in other conditions [**2**]  Table S1. Protein interaction network analysed by String database. (XLSX 35 kb)
Genes (14): CCL8, CCR1, CCR10, CCR2, CCR3, CCR4, CCR5, CCR9, CX3CR1, CXCL10, CXCR4, CXCR6, MMP3, VCAN
